Paper: PMC12019594 (part 2 of 3)
Gene lists read by software from the paper's tables and supplementary files (Rummagene). Names were converted to human gene symbols, whatever the organism studied; row order is not kept.

Column: 41419_2025_7653_MOESM3_ESM.xlsx-S_Data_3_DEPs-Unnamed_25
Genes (1458): AAMDC ABCE1 ABHD11 ABHD17B ABI3 ABRACL ABRAXAS2 ABTB3 ACAA1 ACAA2 ACAD10 ACAD8 ACAD9 ACADM ACADSB ACAT1 ACBD5 ACD ACOT1 ACOT11 ACOT13 ACOT8 ACOT9 ACOX3 ACP1 ACSF2 ACTB ACTG2 ACTN1 ACTN4 ACTR1A ACTR1B ACTR2 ACTR3 ADA ADAR ADAT1 ADCY3 ADD3 ADGRL2 AFF4 AFG3L2 AFTPH AGA AGFG1 AGK AGPAT3 AHCY AHDC1 AHNAK AHSG AIFM1 AK3 AK4 AKR1B1 AKR1C1 ALAS1 ALDH16A1 ALDH1B1 ALDH5A1 ALDH6A1 ALDOA ALDOC ALG13 ALOX5 ALOX5AP AMPD2 ANKRD13C ANKRD17 ANLN ANO8 ANP32A ANP32B ANXA3 ANXA5 ANXA8L1 AP2M1 AP3S2 APOA2 APOB APOOL APP ARF3 ARF5 ARF6 ARFGAP3 ARFIP1 ARGLU1 ARHGAP11A ARID4A ARIH1 ARL1 ARL6IP4 ARL8B ARMC1 ARPC1B ARPC2 ARPC5 ARSA ARSD ASAH1 ASDURF ASL ASPH ATAD3A ATE1 ATG3 ATG7 ATG9A ATMIN ATOX1 ATP11B ATP2B1 ATP5F1A ATP5F1B ATP5F1C ATP5F1D ATP5F1E ATP5IF1 ATP5MC1 ATP5ME ATP5MG ATP5MJ ATP5PO ATP6V0A1 ATP8A1 ATP9B ATXN10 AUH AURKB B3GAT3 B4GALT3 BAG3 BAG4 BANF1 BASP1 BBX BCCIP BCKDHA BCKDHB BCL2L1 BCL2L2 BCLAF1 BCLAF3 BCR BECN1 BEX1 BID BLOC1S2 BLVRA BMP2K BPHL BPNT2 BROX BRWD1 BSG BST1 BST2 BTF3 BZW1 BZW2 C11orf68 C14orf119 C16orf54 C19orf25 C19orf47 C1GALT1C1 C1QBP C1orf162 C1orf50 C1orf52 C8orf82 C9orf40 C9orf78 CAB39 CALM3 CAND1 CAP1 CAPN1 CAPN2 CAPNS1 CAPRIN1 CAPZB CARD16 CARM1 CARNMT1 CARS1 CASP8AP2 CAST CASZ1 CAT CBL CBX5 CBX8 CCDC117 CCDC12 CCDC124 CCDC127 CCDC50 CCDC51 CCDC82 CCDC88C CCDC90B CCDC92 CCL2 CCNA2 CCNB1 CCNDBP1 CCT5 CCT8 CD2AP CD4 CD46 CDC37 CDCA2 CDCA3 CDCA8 CDK11B CDK14 CDK3 CDK5 CDS2 CDT1 CDV3 CEBPB CENPN CENPT CENPV CEP128 CEP43 CEPT1 CFAP298 CFDP1 CFL2 CHCHD2 CHCHD3 CHCHD6 CHEK1 CHMP2A CHMP4A CHMP5 CHORDC1 CHP1 CHURC1 CISD1 CISD2 CISD3 CKMT1B CKS1B CKS2 CLC CLCC1 CLCN7 CLEC11A CLEC12A CLEC5A CLIC6 CLK3 CLNS1A CLSPN CMAS CMIP CMPK2 CNBP CNN2 CNOT3 CNP COMMD3 COMMD4 COPS2 COQ6 COQ7 COQ9 CORO2A COTL1 COXFA4 CPM CPOX CPT2 CR1 CRACR2A CRAT CRIPT CSNK2A1 CSRP1 CSTA CTCF CTNNB1 CTSD CUL3 CXXC1 CXorf38 CYB5B CYBB CYC1 CYP51A1 CYTH1 CZIB DARS2 DAXX DBNL DBT DCAF16 DCAF6 DCK DCTN6 DCUN1D1 DDAH1 DDT DECR1 DECR2 DEGS1 DFFA DGLUCY DHODH DHPS DHRS1 DHRS13 DHRS4 DHRS7 DHRS9 DIP2B DIS3L DLAT DLD DLGAP5 DLST DMAC2 DMAC2L DNAH5 DNAH8 DNAJA3 DNAJB12 DNAJC11 DNAJC21 DNAJC30 DNAJC9 DNASE2 DNLZ DNMT3B DNPH1 DNTTIP1 DOCK10 DOHH DOK1 DOK3 DOP1B DPP3 DPP9 DPY19L3 DPYSL3 DSCC1 DST DSTYK DUT DYNC1I2 DYNLL1 ECD ECH1 ECHS1 ECI1 ECI2 ECSIT EDF1 EEF1AKMT4 EEF1D EEF2 EHBP1 EHHADH EIF1 EIF1AD EIF1AX EIF2B1 EIF2S2 EIF3A EIF3B EIF3C EIF3E EIF3G EIF3J EIF3L EIF4A2 EIF4B EIF4E EIF4E2 EIF4EBP1 EIF4G1 EIF4G3 EIF4H ELOB EML2 EMSY ENOPH1 ENSA EPB41L2 ERCC3 ERCC6L ERLEC1 ERVH48-1 ESCO2 ESD ETF1 ETFB ETHE1 ETNK2 EVI5L EXOC3 EXOC6B EXTL3 EZH2 EZR F13A1 F2 FABP5 FADS1 FADS2 FAF1 FAHD1 FAM107B FAM120A FAM120C FAM20A FAM32A FAM3A FAM76B FAR1 FASN FBL FBXO38 FBXO9 FDPS FDXR FECH FGG FH FIG4 FKBP1A FKBP4 FKBP5 FLNA FLVCR1 FNBP1 FNTB FOCAD FOXP4 FOXRED1 FTH1 FTO FTSJ1 FTSJ3 FUNDC2 FUT8 FXN G3BP1 G3BP2 G6PD GAA GAB2 GALNS GALT GAPDH GATM GBE1 GCA GDAP1 GDAP2 GDE1 GDI1 GDI2 GDPD1 GFM2 GFUS GGCT GGH GHDC GIGYF2 GINS1 GLB1 GLIPR2 GLMN GLO1 GLOD4 GLT8D1 GLUD1 GLUL GMFB GMFG GMNN GMPPA GMPPB GNAI1 GNB2 GNE GNL3L GNPDA1 GNPNAT1 GNS GOLM2 GOLPH3L GPAA1 GPALPP1 GPATCH4 GPHN GPI GPKOW GPX3 GPX7 GRIA4 GRSF1 GSKIP GSTP1 GSTZ1 GTF2A1 GTF2H2 GTPBP3 GTPBP4 GTPBP6 GTSE1 GTSF1 GUF1 GYG1 H1-0 H1-1 H1-10 H1-2 H1-3 H1-4 H1-5 H2AC20 H2AC21 H2AC25 H2BC12 H2BC26 H3-3B H6PD HABP2 HACD2 HACE1 HACL1 HACL2 HADHA HADHB HARS1 HAUS5 HBA2 HBS1L HCCS HCLS1 HDDC2 HDDC3 HDGF HEXB HEXIM1 HIBADH HINT2 HIP1R HK1 HK3 HM13 HMBOX1 HMG20A HMGCL HMGCR HMGCS1 HMGN2 HMGN4 HMOX2 HMX3 HOXA10 HP1BP3 HPF1 HPRT1 HSCB HSD17B10 HSDL2 HSPA1B HSPA4L HSPB1 HSPD1 HSPE1 HSPG2 HTRA2 IAH1 IBA57 IDE IDH2 IDH3A IDH3B IDH3G IDUA IFI16 IFI35 IFT57 IL10RB IL18 IL27 IMMT IMPACT INF2 ING4 INO80 INO80B INTS5 INTS6 IPO5 IPO7 IRAK3 IREB2 IRF2BP2 IRF2BPL IRF5 IRF9 ISCA2 ISOC2 ITGA6 ITGB1BP1 ITIH2 ITM2B ITPRIP IVD IVNS1ABP JAG1 JPT2 JUNB KDM2B KDM5A KIAA1143 KIAA1586 KIF22 KIF5A KIZ KLC1 KMT2A KMT5C KNOP1 KPNA1 KRT1 KRT10 KRT18 KRT2 KRT8 KRT9 L3HYPDH L3MBTL3 LAMC1 LAMP1 LAMTOR3 LANCL1 LAP3 LAPTM5 LARS2 LASP1 LCP1 LDHA LDHB LDLR LETM1 LGALS3 LITAF LLGL1 LMAN1 LMBRD1 LMNA LMNB1 LNPK LONP1 LPGAT1 LRBA LRG1 LRR1 LRRC1 LRRC8C LRRFIP1 LRRFIP2 LSM14A LSM2 LSM4 LSM5 LSM6 LSM7 LSP1 LTA4H LTV1 LUC7L2 LYRM4 LZIC LZTFL1 MACROD1 MACROH2A1 MACROH2A2 MAN2B2 MAP4K2 MAPK7 MAPRE1 MAPRE3 MARCKS MAT2A MAZ MBD2 MCCC1 MCCC2 MCEE MCEMP1 MCM10 MCRIP1 MCTS1 MCUR1 MDH2 ME1 ME2 MEA1 MECP2 MECR MED28 MEMO1 METTL1 METTL3 MFAP1 MGAT1 MGST1 MGST3 MIDEAS MIER1 MIF MIF4GD MIGA2 MLYCD MMP9 MMRN1 MNDA MOB1B MOB3A MORF4L2 MOSPD2 MPHOSPH8 MRPL12 MRPL18 MRPL19 MRPL2 MRPL20 MRPL36 MRPL43 MRPL55 MRPS14 MRPS26 MRPS6 MSI2 MSL3 MSN MT2A MTAP MTCH1 MTCH2 MTFP1 MTFR1L MTHFS MTPN MTX2 MVD MYC MYD88 MYH10 MYL6 MYO19 MYO1G MYO6 NAA10 NAA15 NAA25 NAA30 NAA38 NAA50 NACA NADK NADK2 NADSYN1 NAE1 NAGPA NAIF1 NAMPT NAPRT NARS1 NCDN NCEH1 NCK1 NCOA4 NCSTN NDE1 NDUFA2 NDUFA7 NDUFAF1 NDUFAF3 NDUFB10 NDUFS3 NDUFS6 NDUFS8 NDUFV2 NEIL3 NEMP1 NEO1 NEU1 NF1 NFATC1 NFKB1 NFKBIB NFXL1 NIPSNAP1 NIPSNAP2 NKAPD1 NKIRAS2 NME1 NME2 NME6 NME9 NMT1 NNT NOC3L NOL12 NOL9 NOP56 NPEPPS NRAS NRDC NRM NSL1 NSMAF NT5C2 NUBP1 NUBPL NUDC NUDCD3 NUDT19 NUDT2 NUDT3 NUDT9 NUMB NUSAP1 NXF3 OAS2 OASL OBI1 OCIAD2 OGDH OPA1 ORC1 OSBPL1A OSGEPL1 OTUB1 OXLD1 OXNAD1 OXR1 OXSM P2RY14 PADI4 PAG1 PAICS PAIP2 PAK1 PAK4 PAPOLA PAPSS1 PARK7 PARP12 PARVB PBXIP1 PCBD1 PCBP2 PCBP3 PCCA PCCB PCDHA9 PCID2 PCIF1 PCK2 PCLAF PCYOX1 PDAP1 PDCD5 PDCL PDF PDHA1 PDHB PDHX PDK1 PDK3 PDLIM1 PDLIM5 PDP1 PDRG1 PEBP1 PECAM1 PEX11B PEX16 PEX19 PEX26 PEX5 PFAS PFDN2 PFDN4 PFDN5 PFDN6 PFN1 PGAM1 PGAM5 PGD PGGT1B PGK1 PGM1 PGM2 PGP PGRMC1 PGRMC2 PGS1 PHACTR4 PHB1 PHB2 PHC2 PHF14 PHF2 PHF21A PHF6 PHGDH PHIP PHPT1 PHRF1 PIAS1 PICALM PIGS PIN4 PINX1 PIP4P1 PIR PITPNA PITPNB PITX1 PJA2 PKM PKN2 PLBD2 PLG PLGRKT PLIN2 PLIN3 PLK1 PLTP PLXND1 PMM1 PMPCB PNP PNPO POLB POLR1A POLR1H POLR2D POLR2F POLR2I POLR3K POLRMT POMP PON1 POTEI PPA1 PPAT PPCDC PPCS PPHLN1 PPIF PPIG PPIL1 PPM1A PPP1CB PPP1R2 PPP1R27 PPP2CA PPP2R1A PPP2R1B PPP2R5A PPP2R5D PPP3CA PPP3CB PPP3R1 PPP4C PPP4R3B PPP5C PPP6R3 PRDX1 PRDX2 PRDX3 PRDX6 PREB PREP PREX1 PRG4 PRKAB1 PRKACA PRKD2 PRMT1 PRMT5 PRR14 PRRC2A PRRC2B PRRC2C PRTN3 PRUNE1 PSAT1 PSMA4 PSMB1 PSMB4 PSME2 PSME3IP1 PSME4 PSMF1 PSMG2 PSMG4 PSPH PSTPIP2 PTGR1 PTGR3 PTPA PTPMT1 PTPN18 PTPRD PTRHD1 PTTG1 PUSL1 PXK PYCARD PYGB PYGL PYHIN1 PYM1 PZP QSER1 R3HDM4 RAB11FIP1 RAB13 RAB27A RAB28 RAB29 RAB37 RAB3A RAB3B RAB3D RAB3IP RAB4B RAB5C RAB8B RAB9A RABGAP1L RABGGTB RABL3 RACK1 RAD23B RAD51AP1 RAD54L RALB RALGAPA2 RALY RANBP3 RANGRF RAP1GDS1 RAPGEF1 RBBP4 RBBP8 RBM12 RBM12B RBM45 RBM4B RBM8A RBMX2 RCSD1 RDH13 RDH14 RDX REEP6 REV1 RFLNB RFX2 RGS10 RGS19 RHEB RHOT2 RIDA RIOK2 RIOX1 RNASE2 RNASEH2B RNASEH2C RNASET2 RNF114 RNF13 RNH1 RNPEP RPF2 RPL22L1 RPL27 RPN1 RPS10 RPS13 RPS15 RPS15A RPS19 RPS25 RPS27 RPS27A RPS28 RPS3 RPS4Y1 RPS6KB2 RRAGA RRM1 RRM2 RTF2 RXRB S100A10 S100A4 S100A6 S100A8 S100A9 S100P S1PR1 SAA4 SAAL1 SAMSN1 SAP130 SAR1A SAR1B SARS1 SBNO1 SCAP SCCPDH SCLY SCMH1 SCML2 SCO2 SCOC SCRN1 SCYL2 SDE2 SDF2L1 SDHA SEC16A SEC24B SEC24D SELENOO SEPTIN9 SERF2 SERPINA1 SERPINB2 SERPINB6 SERPINC1 SERPINF2 SET SETD1A SETD1B SETD7 SFXN1 SFXN2 SFXN3 SGSM3 SH3RF2 SHARPIN SHFL SIGLEC5 SIRT6 SIRT7 SKP1 SLC12A6 SLC12A9 SLC16A1 SLC17A5 SLC19A1 SLC25A12 SLC25A13 SLC25A19 SLC25A5 SLC27A1 SLC27A3 SLC27A4 SLC2A3 SLC30A7 SLC30A9 SLC35A4 SLC38A1 SLC38A2 SLC39A11 SLC3A2 SLC43A3 SLC5A6 SLC7A1 SLC7A5 SLC7A6OS SLFN13 SLX9 SMCHD1 SMCR8 SMG9 SMIM20 SMS SMURF1 SNAP23 SNCA SNRPB2 SNRPC SNRPD2 SNTB1 SNX10 SPAG1 SPARC SPART SPATS2 SPCS1 SPCS3 SPG7 SPN SPPL2A SQOR SRA1 SREBF2 SRGN SRI SRP54 SRP68 SRPX SRRM1 SRSF1 SRSF2 SS18L1 SSBP1 SSNA1 ST13 STAM STAM2 STBD1 STIM1 STIP1 STMN1 STOM STOML2 STRIP1 STX10 STXBP3 STXBP5 SUCLA2 SUCLG1 SUCLG2 SUMF1 SUMO2 SUPV3L1 SURF1 SURF2 SVIP SYNE1 SYNGR2 SYVN1 TACO1 TAGLN2 TALDO1 TANGO6 TAPBP TAPBPL TASOR2 TATDN1 TBC1D1 TBCA TCEA2 TCF3 TERF1 TERF2 TESC TFAP4 TFG TFRC TGM2 TGOLN2 THEM4 THNSL1 THNSL2 THUMPD1 TIFA TIMM10 TIMM10B TIMM17A TIMM17B TIMM44 TIMM8B TIMM9 TIMMDC1 TINF2 TIPIN TKT TLE4 TLN2 TLR5 TMED8 TMEM120A TMEM160 TMEM201 TMEM209 TMEM242 TMEM43 TMEM65 TMOD2 TMPPE TMUB1 TMX4 TNFAIP8 TOMM20 TOMM22 TOMM6 TOP3A TP53 TP53BP2 TPI1 TPM4 TPP1 TPST2 TRA2A TRAF1 TRANK1 TRAPPC1 TRAPPC6B TREX1 TRIM22 TRIM32 TRIM56 TRPV2 TRPV4 TSC2 TSC22D1 TSLIG1 TSPAN14 TST TTC12 TTC13 TTC16 TTC4 TTK TUBB3 TUBB4B TUBE1 TUBGCP4 TXLNA TXN TXNIP TXNRD1 TXNRD2 TXNRD3 TYSND1 UACA UBA6 UBAP2 UBAP2L UBE2E1 UBE2I UBE2L3 UBE2M UBE2N UBE2V1 UBE2V2 UBE2Z UBFD1 UBL5 UBLCP1 UBN2 UBR1 UBR2 UBXN7 UCK2 UFM1 UHRF1 UNC80 UNC93B1 UPF2 UQCC2 UQCR10 UQCRC2 UQCRFS1 UQCRH URI1 UROD USO1 USP1 USP11 USP3 USP36 UTP14A UXT VBP1 VDAC1 VDAC2 VGLL4 VIM VN1R5 VPS26A VPS35L VPS50 WARS2 WBP4 WDR12 WDR4 WDR44 WDR76 WIPF1 WNK1 XPNPEP3 XPO7 XPOT XXYLT1 YARS2 YBEY YBX1 YBX3 YIPF4 YTHDC1 YTHDF2 YTHDF3 YWHAB YWHAE YWHAG YWHAQ YWHAZ YY1 ZBTB35 ZBTB43 ZCCHC2 ZCCHC9 ZDHHC13 ZDHHC20 ZFAND1 ZFAND3 ZFAND5 ZFAND6 ZFAT ZFP36L2 ZFY ZKSCAN8 ZMAT2 ZMYM1 ZNF101 ZNF250 ZNF276 ZNF280C ZNF335 ZNF414 ZNF428 ZNF48 ZNF512 ZNF521 ZNF581 ZNF616 ZNF689 ZNF706 ZNF740 ZNF808 ZNF845 ZNF865 ZNRD2

Column: 41419_2025_7653_MOESM3_ESM.xlsx-S_Data_3_DEPs-Unnamed_32
Genes (1543): A2M AAMDC AATF ABCF2 ABHD11 ABHD17B ABI3 ABRACL ABRAXAS2 ABTB3 ACAA1 ACAA2 ACAD8 ACAD9 ACADM ACADSB ACAP1 ACAT1 ACAT2 ACBD5 ACD ACOT1 ACOT11 ACOT13 ACOT8 ACOT9 ACOX3 ACP1 ACTG2 ACTN1 ACTN4 ACTR1B ACTR2 ACTR3 ACYP1 ADA ADAT1 ADCY3 ADD3 ADGRG3 ADSL AFF4 AFG3L2 AFTPH AGA AGFG1 AGK AGO1 AGPAT2 AGPAT5 AHCY AHNAK AIMP2 AK2 AK3 AK4 AKNA AKR1C1 ALAS1 ALDH16A1 ALDH1B1 ALDH3B1 ALDH5A1 ALDOA ALDOC ALG13 ALG9 ALKBH6 ALOX5 ALOX5AP ALS2 ALYREF AMPD2 AMY1A ANKRD13C ANKRD17 ANKRD28 ANLN ANO8 ANP32A ANP32B ANXA2 ANXA5 ANXA8L1 AP1B1 APEH API5 APMAP APOA1 APOC2 APOE APOOL ARF3 ARF5 ARF6 ARFGAP3 ARFIP1 ARGLU1 ARHGAP11A ARHGAP26 ARID3B ARID4A ARIH1 ARNT ARPC1B ARPC2 ARPC5 ARSA ARSD ASDURF ASL ASMTL ASPH ASTE1 ATAD3A ATE1 ATF7IP ATG101 ATG2B ATG3 ATM ATOX1 ATP11B ATP5F1A ATP5F1B ATP5F1C ATP5F1D ATP5F1E ATP5MC1 ATP5ME ATP5MG ATP5MJ ATP5PO ATP6V0A1 ATP6V1D AUH B2M B3GAT3 B4GALNT1 B4GALT1 B4GALT3 BACH1 BANF1 BASP1 BAZ1B BCKDHA BCKDHB BCL2L1 BCL2L13 BCL2L2 BCLAF3 BCOR BCR BET1 BHLHE41 BKGD BLMH BLOC1S2 BLVRA BMP2K BOD1L1 BPHL BPI BPNT2 BRCA1 BRD3 BRD9 BRMS1 BROX BRWD1 BSG BST1 BTF3 BTF3L4 BUB1B C14orf119 C16orf54 C19orf25 C19orf53 C1QBP C1orf50 C3 C4A C8B C9orf78 CAB39 CACTIN CAD CALM3 CAND1 CAP1 CAPN1 CAPN2 CAPNS1 CAPRIN1 CAPZB CARM1 CARS1 CASP8AP2 CAST CASZ1 CBL CBX1 CBX4 CCDC12 CCDC124 CCDC137 CCDC167 CCDC25 CCDC51 CCDC59 CCDC82 CCDC90B CCDC92 CCL2 CCNDBP1 CCNK CD14 CD2AP CD300LF CD33 CD99 CDC37 CDK13 CDK3 CDK5 CDS2 CDT1 CDV3 CEBPA CENPN CENPT CENPV CEP128 CEP170 CEPT1 CFAP298 CFB CFL1 CFL2 CHCHD10 CHCHD3 CHCHD5 CHD1 CHD1L CHI3L1 CHMP2A CHMP4A CHMP5 CHORDC1 CHP1 CHTOP CISD1 CISD3 CKMT1B CKS1B CLC CLCC1 CLCN7 CLEC11A CLEC16A CLIC6 CLINT1 CLIP1 CLK3 CLP1 CLPP CLPTM1L CLSPN CLTB CMC1 CMPK2 CNBP CNN2 CNNM3 CNOT3 COA7 COL6A1 COMMD10 COMMD3 COQ6 COQ8B COQ9 CORO1A CORO1C COTL1 COX6B1 COX8A COXFA4 CP CPM CPPED1 CR1 CRAT CREB1 CREBBP CRELD2 CRIPT CROCC CSNK2A1 CSRP1 CSTF3 CTNNBL1 CUL3 CUL5 CUTA CWC15 CWC25 CWF19L2 CXXC1 CXorf38 CYB5B CYBB CYC1 CYCS CYRIB CZIB DAG1 DARS2 DAXX DBNL DBT DCAF16 DCAF6 DCK DCTN4 DCTN5 DCUN1D5 DDB1 DDOST DDT DDX54 DECR1 DECR2 DEGS1 DEPDC5 DERA DESI1 DFFA DHODH DHPS DHRS1 DHRS4 DHRS7 DHRS9 DIABLO DIP2B DIS3L DLAT DLD DLG5 DLST DMAC2 DMAC2L DNAH8 DNAJA3 DNAJC11 DNAJC8 DNAJC9 DNM1 DNM3 DNMT3B DNPH1 DOCK6 DOHH DOK1 DOK3 DOP1B DPF2 DPH2 DPP3 DPP9 DPY19L3 DSCC1 DST DSTYK DUSP12 DUSP23 DUT DYNC1I2 DYNLL1 EBAG9 ECHS1 ECI2 ECSIT EDEM1 EDF1 EEA1 EEF1AKMT1 EEF1AKMT4 EEF1B2 EEF1D EHBP1 EHBP1L1 EHHADH EIF1 EIF1AD EIF1AY EIF2AK3 EIF2B1 EIF3A EIF3B EIF3C EIF3G EIF3J EIF3L EIF4E EIF4EBP1 EIF4G1 EIF4H ELF2 ELL ELP3 EMC1 EML2 ENDOG ENO1 ENO2 EPB41L2 EPN1 EPS15 ERCC3 ERCC4 ERF ERGIC1 ESD ETF1 ETHE1 ETNK2 ETV6 EVI5L EXOC3 EXOC6B EXOG EXTL3 EZH2 EZR F13A1 F2 F5 F8 FABP5 FADS1 FADS2 FAH FAHD1 FAM107B FAM117A FAM120A FAM120C FAM177A1 FAM3A FAM3C FAM76B FAU FBL FBXL18 FBXO22 FBXO28 FBXO38 FDPS FDXR FGA FGB FGG FH FHIP2A FHL3 FIG4 FIP1L1 FKBP1A FKBP3 FKBP4 FLNA FN1 FNBP1 FNDC3A FNTB FOXK1 FOXRED1 FTH1 FTSJ1 FTSJ3 FUBP1 FUNDC2 FXN FXR2 FYTTD1 G3BP2 G6PD GAB2 GALT GAN GAPDH GATAD2A GATAD2B GATM GBP2 GBP5 GC GDE1 GDI1 GDI2 GDPD1 GEMIN6 GFUS GGCT GGH GHDC GIGYF2 GINS1 GK GLIPR2 GLO1 GLOD4 GLRX GLT8D1 GLUD1 GLUL GMFB GMPPB GMPR2 GNE GNL3 GNL3L GNPDA1 GNPNAT1 GOLT1B GOT1 GPAA1 GPALPP1 GPATCH4 GPATCH8 GPHN GPI GPKOW GPT2 GPX3 GPX7 GRB2 GRIA4 GRIK3 GRPEL1 GRSF1 GSDMD GSE1 GSKIP GSS GSTO1 GSTP1 GSTZ1 GTF2A1 GTF2F1 GTF2F2 GTF2H2 GTF3C4 GTPBP3 GTPBP4 GTSF1 GUF1 GUSB GYG1 H1-0 H1-1 H1-10 H1-2 H1-3 H1-4 H1-5 H2AC20 H2AC21 H2AC25 H2BC12 H2BC26 H3-3B H4C16 HABP2 HACD2 HACE1 HACL2 HADHA HADHB HARS1 HAUS5 HAUS7 HBA2 HBB HBG1 HCLS1 HDGF HEXIM1 HIBADH HINT2 HK1 HK3 HM13 HMBOX1 HMCN1 HMG20A HMGB2 HMGCL HMGCR HMGCS1 HMGN4 HMOX2 HMX3 HNRNPD HNRNPDL HNRNPM HP1BP3 HPF1 HPRT1 HRG HSCB HSD17B10 HSD17B12 HSDL2 HSPA14 HSPA1B HSPA4L HSPA9 HSPD1 HSPE1 HSPG2 HTRA2 HTRA3 ICAM1 IDH1 IDH3A IDH3B IDH3G IFI16 IFI30 IFI35 IFT57 IFT81 IGLL1 IL10RB IL16 IL18 IL27 ILF3 IMMT IMPA1 IMPACT INF2 ING4 INO80B INS INTS15 INTS5 IPO5 IQGAP1 IQGAP2 IRAK3 IRAK4 IREB2 IRF2BP2 IRF5 ISOC2 ITGB1BP1 ITIH2 ITIH3 ITIH4 ITPRIP IVD JUNB JUND KAT8 KDM2B KDM3A KDM5A KDM5B KDSR KHSRP KIAA1586 KIF16B KIF5A KLC1 KMT2D KMT5C KNOP1 KPNA1 KRT1 KRT10 KRT2 KRT8 KRT9 L3MBTL3 LAMC1 LAMTOR3 LAP3 LAPTM5 LARP1 LASP1 LCP1 LDHA LDHB LDLR LEMD2 LENG9 LETM1 LHPP LIG3 LIMA1 LLGL1 LLPH LMAN1 LMBRD1 LNPK LONP1 LPGAT1 LRBA LRG1 LRR1 LRRC8C LRRFIP1 LRRFIP2 LRWD1 LSM14A LSM2 LSM4 LSM5 LSM6 LSM7 LSM8 LSP1 LTA4H LTV1 LUC7L2 LYSMD2 LZIC LZTFL1 MACROD1 MACROH2A1 MACROH2A2 MANF MAP1LC3B MAP3K1 MAP4 MAPRE1 MARCKSL1 MARS2 MAT2A MAT2B MATK MAZ MCCC1 MCCC2 MCEE MCM10 MCRIP1 MCTS1 MCUR1 MDC1 MDH1 MDH2 MDP1 ME1 ME2 MEA1 MECR MEMO1 MESD METTL13 METTL15 METTL3 MGAT1 MGST3 MIB1 MIDEAS MIF MIF4GD MIGA2 MKI67 MLYCD MNDA MOB1B MOB3A MOCS2 MOSPD2 MRC2 MRM2 MRPL13 MRPL16 MRPL2 MRPL21 MRPS18C MRPS6 MSI2 MSN MTAP MTCH1 MTCH2 MTFP1 MTHFS MTMR10 MTPN MTRF1L MTX2 MVP MYD88 MYH10 MYH9 MYL6 MYO19 MYOF NAA10 NAA15 NAA20 NAA30 NAA38 NAA50 NACA NADK NADSYN1 NAE1 NAGK NAIF1 NAMPT NANS NAPRT NARS1 NAT14 NCEH1 NCK1 NCLN NCOA3 NCOA4 NDC1 NDE1 NDUFAF2 NDUFAF3 NDUFS3 NEIL3 NEK4 NEMP1 NENF NEO1 NEU1 NF1 NFATC2 NFKB2 NFKBIB NFXL1 NIP7 NIPSNAP1 NIPSNAP2 NIPSNAP3A NKAPD1 NKIRAS1 NKIRAS2 NME1 NME7 NME9 NMT1 NNT NOC3L NOC4L NOL7 NOL9 NOP16 NOP53 NOP56 NOP58 NPEPL1 NPEPPS NQO2 NR2C2 NRAS NRDC NRIP1 NRM NSFL1C NSMAF NSRP1 NT5C2 NTHL1 NUBP1 NUBP2 NUBPL NUDC NUDCD3 NUDT19 NUDT2 NUDT21 NUDT3 NUDT5 NUDT9 NUFIP2 NUMA1 NUMB NUP153 NUP160 NUP50 NUP88 NUSAP1 NUTF2 NXF3 OARD1 OAS2 OBI1 OCIAD2 OGDH OLA1 ORC1 OSBPL1A OSGEPL1 OTUD6B OXA1L OXCT1 OXNAD1 OXR1 OXSM P2RY14 PACSIN2 PAICS PAIP2 PAK1 PAK4 PAPOLA PAPSS1 PARK7 PARP10 PARP12 PATJ PAXX PBK PBXIP1 PCBD1 PCBP2 PCCA PCCB PCDH12 PCDHA9 PCK2 PCYOX1 PCYOX1L PDAP1 PDCD5 PDHA1 PDHB PDHX PDK1 PDK3 PDLIM1 PDLIM5 PDP1 PDRG1 PEBP1 PELP1 PEPD PEX11B PEX16 PEX19 PEX26 PEX5 PFAS PFDN1 PFDN2 PFDN4 PFDN5 PFDN6 PFN1 PGAM1 PGAM5 PGD PGGT1B PGK1 PGM1 PGP PGRMC1 PGRMC2 PHAX PHB1 PHB2 PHC2 PHF14 PHF23 PHF6 PHGDH PIAS1 PICALM PIGA PIGS PIGU PIK3CD PIN4 PIP5K1A PITPNA PITPNB PJA2 PKM PLAU PLAUR PLEKHO2 PLGRKT PLIN3 PLOD3 PLRG1 PLTP PNISR PNKD PNP PNPO POLDIP3 POLE2 POLR1D POLR1E POLR1H POLR2F POLR2G POLR3GL POMP PON1 PON3 POSTN POTEI PPA1 PPCDC PPFIA1 PPHLN1 PPIL1 PPIL2 PPP1R12A PPP1R18 PPP1R2 PPP2CA PPP2R2A PPP2R5A PPP2R5D PPP3CA PPP3CB PPP4R3B PPP5C PPP6R2 PPP6R3 PRAM1 PRCC PRDX1 PRDX2 PRDX3 PREB PREX1 PRG4 PRKAB1 PRKACA PRKCI PRKRA PRMT1 PRMT5 PRPF38A PRR14 PRRC2A PRRC2B PRRC2C PRUNE1 PSAT1 PSMA4 PSMA7 PSMB1 PSMB4 PSME1 PSME2 PSME3IP1 PSME4 PSMF1 PSMG2 PSMG3 PSMG4 PSPH PSTPIP2 PTGR1 PTGR3 PTPA PTPMT1 PTPN18 PTPN7 PTPRD PTTG1 PUDP PURB PUS7L PUSL1 PXK PYCARD PYGB PYGL PYHIN1 PYM1 PZP QRICH1 QSER1 QSOX1 R3HDM4 RAB11FIP1 RAB27A RAB28 RAB29 RAB37 RAB3B RAB3D RAB4A RAB5A RAB5C RAB8B RABGGTA RABGGTB RABL6 RACGAP1 RACK1 RAD18 RAD23B RANBP3 RBBP4 RBBP5 RBBP8 RBM12B RBM22 RBM23 RBM34 RBM42 RBM45 RBM8A RBMX2 RCSD1 RDH13 RDH14 RDX REEP5 REEP6 RETREG3 REV1 REXO1 RFK RFLNB RFX2 RGS10 RIC8A RING1 RIOX1 RNASE2 RNASEH2B RNASEH2C RNF113A RNF114 RNF13 RNF214 RNGTT RNH1 RPAP3 RPE RPF2 RPL3 RPN1 RPS19 RPS19BP1 RPS21 RPS27 RPS27A RPS29 RPS4Y1 RPS6KB2 RRM1 RRM2 RRP8 RSRC1 RTN4 RXRB S100A11 S100A4 S100A6 S100A8 S100A9 S100P S1PR1 SAMM50 SAMSN1 SAR1A SARNP SARS1 SBNO1 SCAF11 SCCPDH SCML2 SCOC SCRN1 SDHA SEC16A SEC24B SEC24D SEC63 SELENOO SEMA4A SEMA4D SEPHS1 SEPTIN6 SEPTIN8 SEPTIN9 SERBP1 SERPINA1 SERPINB1 SERPINC1 SERPINF1 SERPINF2 SERPINH1 SET SETD1A SETD1B SETD2 SETD3 SETD7 SF1 SF3A1 SFTPD SFXN1 SFXN2 SFXN3 SFXN5 SGSM3 SH3BGRL SH3BGRL3 SH3KBP1 SH3RF2 SHARPIN SHMT1 SHMT2 SIGLEC5 SIRPA SIRT6 SIRT7 SKP1 SLC19A1 SLC25A12 SLC25A13 SLC25A46 SLC25A5 SLC26A2 SLC26A3 SLC27A1 SLC27A2 SLC27A3 SLC27A4 SLC2A3 SLC30A7 SLC30A9 SLC35A4 SLC38A1 SLC38A2 SLC39A11 SLC39A8 SLFN13 SMAP1 SMARCA2 SMARCD1 SMCHD1 SMCR8 SMPD4 SMURF1 SMYD3 SNAP23 SNAP29 SNCA SNIP1 SNRPC SNRPD2 SNTB1 SNW1 SOD1 SP4 SP9 SPARC SPART SPATS2 SPCS1 SPCS2 SPECC1 SPG21 SRA1 SRGN SRI SRPX SRXN1 SSB SSBP1 SSNA1 SSR4 ST13 STAM STBD1 STIP1 STMN1 STOML2 STT3B STUB1 STX12 STX17 STX7 STXBP5 SUCLA2 SUCLG1 SUCLG2 SUGP1 SUMF1 SUMO2 SUN1 SUPV3L1 SURF2 SWAP70 SYF2 SYNE1 SYNGR2 SYNPO2 TACC1 TAGLN2 TALDO1 TANGO6 TAPBP TAPBPL TARBP1 TASOR2 TATDN1 TBC1D1 TBC1D17 TBC1D2B TBCA TBL1XR1 TBL3 TCF12 TEC TERF1 TERF2 TFAP4 TFG TGM2 THBS1 THBS4 THEM4 THEM6 THNSL1 THNSL2 THUMPD1 TIA1 TIFA TIMCC TIMM10B TIMM17B TIMM29 TIMMDC1 TINF2 TIPE1 TIPIN TKT TLE3 TLR5 TMCO1 TMED2 TMED8 TMEM120A TMEM135 TMEM14C TMEM160 TMEM165 TMEM201 TMEM209 TMEM242 TMEM259 TMEM266 TMEM43 TMEM65 TMF1 TMOD2 TMPPE TMX2 TMX3 TMX4 TNFAIP2 TNFAIP3 TNFAIP8 TNFRSF1A TOMM20 TOMM22 TONSL TOP3A TOR3A TP53 TP53I11 TPD52L2 TPI1 TPM3 TPM4 TPP2 TRAF1 TRAF3 TRANK1 TRAPPC1 TREX1 TRIM22 TRIM24 TRIR TRPV2 TRPV4 TSC2 TSC22D1 TSLIG2 TSN TTC12 TTC13 TTC16 TTC19 TTK TUBB1 TUBB3 TUBGCP4 TUT1 TWF2 TXLNA TXLNG TXN TXN2 TXNDC15 TXNIP TXNRD1 TXNRD3 TYMP TYROBP TYSND1 U2SURP UACA UAP1 UBA3 UBAC1 UBAP2 UBAP2L UBE2D2 UBE2I UBE2L3 UBE2L6 UBE2N UBE2V2 UBE2Z UBFD1 UBL5 UBR1 UBTF UFD1 UFM1 UGP2 UHRF1 UNC119 UNC80 UPF2 UPF3A UQCR10 UQCRC2 UQCRFS1 UQCRH URI1 UROD USO1 USP1 USP11 UTP14A UTP4 VAMP4 VBP1 VCL VDAC1 VDAC2 VIRMA VN1R5 VPS26B VPS35 VTI1B VTN VWA5A WARS2 WBP11 WDR12 WDR19 WDR3 WDR44 WDR55 WDR76 WIPF1 WNK1 WRNIP1 WWOX XPC XPNPEP3 XPO6 XPOT XXYLT1 YARS2 YBEY YBX1 YBX3 YIPF4 YLPM1 YTHDC1 YTHDF2 YWHAB YWHAE YWHAG YWHAQ YWHAZ YY1 ZBTB11 ZBTB24 ZBTB35 ZC3H4 ZC3HAV1L ZCCHC2 ZCCHC8 ZDHHC20 ZFAND1 ZFAND6 ZFY ZKSCAN8 ZMPSTE24 ZMYM1 ZNF101 ZNF189 ZNF207 ZNF250 ZNF276 ZNF280C ZNF335 ZNF346 ZNF48 ZNF521 ZNF574 ZNF593 ZNF616 ZNF689 ZNF706 ZNF740 ZNF791 ZNF845 ZNF865 ZRANB2 ZWINT ZYX

Column: 41419_2025_7653_MOESM3_ESM.xlsx-S_Data_4_Phospho_DEP-Unnamed_4
Genes (315): AASDH ACADVL ACSL1 ADD2 ADD3 ADGRE1 ADH5 ADISSP AHNAK AKAP13 AKT1S1 ALG3 ANKLE2 ANKRD13A ANPEP ANXA5 ANXA6 APBB1IP APOB APOBR APOC2 APOC3 ARHGAP25 ARHGAP5 ARHGEF1 ARHGEF40 ARRB2 ASAH1 ASF1B ATM ATP13A1 ATXN10 BAZ2A BCLAF1 BLTP1 BRAT1 BRD2 BRD9 BRIP1 CCDC174 CCNT1 CCT4 CDAN1 CDK1 CDK14 CDKN2AIP CEBPB CENPO CEP76 CGGBP1 CHI3L1 CKAP4 CMTR1 COG3 CORO7 CPOX CR1 CSRP1 CTSC CTSD DCAF10 DCAF15 DCP1B DFFA DIP2A DMXL1 DNAJC5 DPP9 DTX3L EBNA1BP2 EIF2B4 EIF3K ELF2 ELK3 EPC2 ESCO2 ESYT1 ETFDH ETHE1 ETV5 EXOC1 EXOC7 F5 FADD FAM193A FBRSL1 FERMT3 FGD3 FGR FLCN FN1 FRY G3BP2 GGCT GIT1 GLYR1 GMIP GNL3L GOT1 GPHN GPR35 GRK2 GSN GTF3C3 GTSE1 H1-10 H1-2 H1-5 H2AZ2 H4C16 HADHB HBA2 HCK HEBP2 HECTD4 HMGB2 HMGCS1 HMGN1 HMGN4 HNRNPD HNRNPLL HP1BP3 INPP4A IQGAP2 IQGAP3 JUN KDM2B KDM4B KDM5A KIAA1143 KIF26B KIF2C KLHDC4 KPNA2 LAMP1 LAP3 LAS1L LEO1 LGALS1 LMNA LPCAT2 LPXN LSM6 LSP1 LYAR LYL1 LYST MAML2 MAN2B1 MAN2B2 MAP3K5 MAP3K7 MAP4K4 MAPK8IP3 MARCKS MARCKSL1 MCEMP1 MCM9 MCTP1 MECP2 MED26 MLLT1 MPHOSPH10 MPO MPP1 MPRIP MT2A MTF1 MYC MYG1 MYO1G NAA35 NADK NAPRT NBEAL2 NCAPG NCF2 NCKIPSD NEMF NFATC1 NHERF1 NIBAN2 NIPSNAP3A NNT NOL12 NOP14 NOPCHAP1 NPAT NRIP1 NUDC NUP210 OBI1 OGFR ORC1 OTUD4 PABPN1 PACSIN2 PALM2AKAP2 PARP9 PEX14 PGM2 PGRMC1 PHC2 PJA2 PLPPR3 PLRG1 POGZ POLR1C POLR1E POU2F2 PPME1 PPP1R18 PPP2R5D PPRC1 PRAM1 PRKCB PRMT5 PRPF31 PSAP PTBP3 PWWP2A RAB11FIP1 RAD18 RAD21 RAPGEF6 RBBP8 RBL1 RBM12 RBM12B RBM19 RBM20 RBM34 RBM7 RELB RETREG2 RFLNB RILPL2 RNF169 RPA2 RPS14 RPS18 S100A6 S100A8 S100A9 SAE1 SCAF4 SEC11A SEC22B SEC31A SENP7 SEPTIN7 SETD2 SH2D2A SLC25A1 SLC25A24 SLC7A6OS SMARCAD1 SNRNP27 SNRPD1 SPEN SPN SQSTM1 SRSF6 SSH1 SSH2 SSRP1 STING1 STT3A SUB1 SUN2 SYTL1 TACC3 TAPBP TBC1D2B TCF3 TFAP4 TICRR TMED10 TMOD2 TMX1 TNFAIP3 TNS3 TOMM34 TOMM6 TRIM9 TRMT1L TSC22D4 TSPO TTC14 TTC5 TUBG1 TXNL4B UBE2K UBXN7 USO1 USP14 UTP14A UTP20 UTP25 VAC14 VAV3 VDAC1 VIRMA WDR1 WDR3 WIPF1 WRN ZBTB46 ZNF318 ZNF462 ZNF512 ZNF521 ZNF593 ZNRF2 ZW10

Column: 41419_2025_7653_MOESM3_ESM.xlsx-S_Data_4_Phospho_DEP-Unnamed_11
Genes (709): AACS AATF ABCD1 ABHD10 ABRAXAS2 ACAD9 ACAT1 ACO2 ACSL3 ADD1 ADD2 AFG3L2 AGPS AHCY AHNAK AIFM1 AK3 AKAP13 AKAP8L AKT1S1 ALDH5A1 ALDOC AMBRA1 ANKRD13A ANKRD17 ANKS1A ANLN ANP32A ANXA5 AP3S1 AP5M1 APOB APOC2 APOC3 ARFGEF2 ARHGAP11A ARHGAP15 ARHGEF1 ARHGEF18 ARL2BP ARL6IP4 ARMC10 ARMC8 ARRB2 ASCC2 ASCC3 ASPM ATAD1 ATAD3A ATF1 ATM ATN1 ATOX1 ATP5F1A ATP5F1B ATP5F1E ATP5MG ATP5PB ATP5PD ATP5PO ATXN10 ATXN2L BCL7C BIN2 BLTP1 BRD3 BRD9 BRME1 BTAF1 BTF3 BTK BUB3 C12orf57 C3 C4A CBFA2T3 CBX8 CCDC12 CCDC124 CCDC174 CCM2 CCNE2 CD2AP CDAN1 CDC27 CDC42EP3 CDCA2 CDCA3 CDK1 CDK2 CDKAL1 CDR2 CEBPB CENPC CEP131 CEP170 CEP55 CEP76 CGGBP1 CHCHD3 CHCHD6 CHD2 CHD7 CHD8 CISD1 CIT CKAP2 CLASP2 CLPP CLSPN CMAS CNN2 CNP COG3 COLGALT1 CORO7 COTL1 CPSF4 CPT1A CPT2 CR1 CRKL CRNKL1 CRTC3 CSRP1 CTPS1 CUL4B CWC25 CWC27 DBNL DCAF10 DCP1A DCUN1D5 DDX39A DDX41 DDX50 DDX59 DECR2 DENND1C DENR DEPTOR DFFA DLAT DLD DLST DMXL1 DNAJA3 DNAJC11 DNM2 DNPH1 DOCK8 DOK1 DOK3 DOP1B DPH7 DTNBP1 DUSP12 DUT ECH1 ECHS1 ECPAS EDF1 EHMT2 EIF2AK4 EIF2B4 EIF2B5 EIF3B EIF3D EIF3G EIF4E EIF4EBP1 EIF4EBP2 EIF4G1 EIF4G3 EIF4H ELMO1 ERCC5 ESCO2 ESYT1 ETV3 EXOC1 EXOC6 EZR FABP5 FADD FADS2 FAM114A2 FAM117A FAM193A FAM53B FAM53C FASN FAU FBL FBRSL1 FBXO30 FGD3 FKBP15 FLNA FOSL2 FRY FUBP3 FYB1 G3BP2 GADD45GIP1 GCFC2 GEMIN5 GFPT1 GIGYF2 GIT1 GLCCI1 GLUD1 GLYR1 GNL3L GOLGA4 GORASP2 GOT2 GPD2 GPR183 GSK3A GTF3C2 GTSE1 H2BC26 HADHA HAUS2 HBG1 HCK HCLS1 HDAC4 HEBP2 HELZ HERC1 HINT2 HIRIP3 HMGA1 HMGCS1 HMGN1 HMGN4 HMGN5 HMOX2 HNRNPH2 HNRNPM HOMEZ HP1BP3 HPRT1 HPS5 HSD17B4 HSDL2 HSPA9 HSPD1 IARS2 IDH3A IDH3B IFI16 IFIH1 IFNAR1 IGF2BP3 IGF2R IKZF1 IL16 IL1RAP ILK IMPACT INCENP INPP4A INTS4 IRS2 ITGB1BP1 ITIH2 IVD JUN KAT7 KDM2B KDM3A KDM4B KDM5A KEAP1 KHDRBS1 KIAA1143 KIF20A KIF21A KIF22 KIF23 KIF2C KLC1 KLF10 KLHDC4 KNOP1 KNTC1 KPNA2 KRR1 KTI12 LARP1 LARS2 LAS1L LASP1 LBR LCP1 LDHA LDHB LEO1 LETM1 LIG1 LMAN1 LMTK1 LONP1 LPXN LRCH4 LRMDA LRRC40 LRRC47 LRRFIP1 LYAR LYL1 LYST MACROH2A1 MACROH2A2 MAGEB2 MAIP1 MAML2 MAN2B2 MAP3K1 MAP3K20 MAP4 MAPK1 MAPK14 MAPKAPK5 MARCKS MARK3 MAST2 MAT2A MBP MCCC1 MCCC2 MCEMP1 MCM9 MECP2 MED14 MED24 MED29 MGME1 MIA3 MICALL1 MKNK2 MLEC MORF4L1 MPP1 MRPS23 MSN MT2A MTA1 MTA3 MTBP MTCH2 MTF1 MTHFD1L MTSS2 MTX1 MVB12A MYC MYCBP2 MYG1 MYL12B MYO1G MYO6 MYO9B NAA50 NACA NADK NAPRT NBEAL2 NCAPD2 NCF1 NCF4 NCK1 NCOA2 NCOA3 NCOA7 NDUFB11 NDUFS2 NDUFS3 NEDD1 NEIL3 NEK1 NEK9 NELFE NEMF NFATC1 NFKB1 NFX1 NIPSNAP2 NKD2 NKIRAS2 NMT1 NNT NOA1 NOC3L NOL9 NOP14 NOPCHAP1 NR2C2 NRDC NRIP1 NSF NUCKS1 NUFIP2 NUP188 OBI1 OGDH OGFR OGT OSBP OTUD4 OXR1 P4HA1 PABIR1 PABPN1 PAICS PAIP2 PAK2 PAPOLA PARP14 PARP9 PATJ PAXBP1 PCID2 PDCD4 PDHA1 PDHB PDHX PDPK1 PEX19 PFDN6 PGAM5 PGD PGM1 PGRMC1 PHB2 PHF14 PIGS PIP4K2A PITPNM2 PJA2 PKM PLCG2 PLEKHO2 PLOD3 PLPPR3 PML PMVK PNP PNPLA2 PNPT1 POLL POLR1C POLR1G POLR2M POM121 POP1 POU2F2 PPA2 PPFIBP2 PPIF PPIG PPIL2 PPIP5K2 PPP1R18 PPP2R5D PPP6R3 PPRC1 PPWD1 PRAM1 PRDM2 PRDX1 PRDX2 PRIMPOL PRKD2 PRPF3 PRPF38A PRR11 PRRC2B PRRC2C PSAT1 PSEN1 PSMF1 PTBP3 PXN PYCR2 PYGL PYGO2 QSER1 R3HDM1 R3HDM2 RAB27A RAB2B RAB3IP RABEP1 RACGAP1 RAD18 RAD23A RALY RANBP3 RAP1GAP2 RAPGEF1 RASA3 RASAL3 RB1 RBBP8 RBIS RBL1 RBM12B RBM19 RBM28 RBM34 RBM7 RELB REPS1 RETREG2 REXO1 RFC1 RFLNB RFX1 RFX7 RIOK1 RIPK1 RNF113A RNF169 RNF20 RPN1 RPS14 RPS19 RPS28 RRM2 RRS1 RYBP S100A8 S100A9 SAE1 SAMD9 SAMM50 SAMSN1 SARS2 SASH3 SCAF8 SCAMP1 SCAND1 SCCPDH SCO2 SDE2 SDHA SEC16A SENP7 SEPTIN9 SERPINB6 SETD3 SFXN1 SH2D3C SH3BGRL3 SKA3 SKP2 SLC16A1 SLC20A1 SLC25A12 SLC25A13 SLC25A3 SLC25A5 SLC25A6 SLC3A2 SLCO4C1 SMCHD1 SMG5 SMN2 SNAP23 SNIP1 SNRNP27 SNRPD1 SNW1 SNX17 SORBS3 SOS1 SPECC1 SPECC1L SPG21 SPICE1 SPN SPTLC1 SQOR SRP14 SRSF1 SSBP1 SSH2 SSRP1 SSX2IP STIM1 STIM2 STING1 STMN1 STOML2 STXBP3 SUCLG1 SUCLG2 SUPV3L1 SUV39H1 SYNE1 SYNRG TACC1 TACC3 TAGLN2 TALDO1 TBC1D22B TBCA TBCE TCF12 TCF3 TCF4 TELO2 TERF1 TF TFAP4 TFCP2 THEMIS2 THOC5 THUMPD3 TIMM44 TIMM8B TIMMDC1 TLE4 TMED10 TMED7 TMED8 TMEM230 TNIP1 TNRC6B TNS3 TOB1 TOB2 TOMM34 TOMM40 TOMM6 TOMM70 TPD52 TPD52L2 TPX2 TRAIP TRIM28 TRIM9 TRMT10C TRMT112 TSC2 TSC22D4 TSPO TTC5 TUBG1 TXN TXNL4B TXNRD2 TYROBP U2AF1 UBA3 UBAP2L UBE2N UBR4 UBTF UBXN6 UNG UQCRB UQCRC1 UQCRC2 UQCRFS1 UQCRH USP14 USP24 USP3 USP34 USP47 UTP14A UTP15 VAC14 VAPB VDAC1 VDAC2 VDAC3 VIM VIRMA VPS33B VPS8 WASHC2A WASHC2C WDHD1 WDR70 WDR74 WDR75 WIPF1 XPC YTHDF2 YWHAB ZBTB46 ZC3H7B ZFP90 ZMPSTE24 ZNF121 ZNF326 ZNF512 ZNF521 ZNF593 ZNF692 ZNF768 ZW10 ZYX
